Paper: PMC12214561
Gene lists read by software from the paper's tables and supplementary files (Rummagene). Names were converted to human gene symbols, whatever the organism studied; row order is not kept.

Column: 41598_2025_Article_5477.nxml-Table_5-Fun; 41598_2025_Article_5477.nxml-Table_11-Fun; 41598_2025_Article_5477.nxml-Table_13-Fun; 41598_2025_Article_5477.nxml-Table_15-Fun; 41598_2025_5477_MOESM1_ESM.pdf-0-Fun; and 7 more
Genes (10): ATP5PF F10 F11 F12 F2 F3 F5 F7 F8 F9
